Source: Rummagene, which extracts columns of genes from supplementary tables. Genes are given as human symbols even where the study used another organism, and not in the table's order.

Genes (10): ALPK2 AUTS2 DHX15 FCN2 HLA-DQB1 MC1R SALL3 SNRPN SPON1 TNFSF11
Column: gkw052.nxml--Reported_genes
Caption: To facilitate the genome-wide search for SNPs affecting NRF2 binding, explicit **1**  Genomic NRF2 rSNPs residing in regulatory elementsSPON1HLA-DQA1, HLA-DRA, BTNL2, HLA-DRB1, C6orf10, PSORS1C1, BAT2, EHMT2, HLA-DQB1, C6orf15, BAT4, NOTCH4, PRRT1, HLA-BRET51TNFSF11PLAG1 | PLAG1FCN2SALL3MC1RALPK2DHX15AUTS2HRK, FBXW8SNRPNHLA-DQB1

Paper: PMC4770247
